Gene lists read by software from the paper's tables and supplementary files (Rummagene). Names were converted to human gene symbols, whatever the organism studied; row order is not kept.

Genes (566): PAQR9 NFASC MAGEH1 SLCO1B3 MCC FRAS1 CXCL11 KCNMB4 PCDHGA6 ARK2C FCGRT CSF3 SLC9A7 PRSS37 NKAIN1 CYRIA KIF12 FYN PTGER3 TNFRSF9 SLIT2 GPKOW NTSR1 EFCAB10 PCDHGB6 COL4A6 FOXQ1 SPOCK2 MMP10 CYBB N4BP3 PCDHGA5 PELI1 PON3 PCSK5 ACADL NECAB1 CAMSAP3 HAND2 DOK1 AFF3 TBC1D25 ABCB1 INHBA KRT16 CYP2S1 SNX18 WDR13 FAT3 ARPP21 NRXN3 FRY AASS TMEM37 PTGS2 ZNF674 DLC1 HLA-B SH3BGRL2 EPHA4 ZDHHC11B CRIP2 PGM5 NDRG2 PTPRN2 CCSER1 SNAP91 TMEM200A ZFP82 ZNF829 NNMT CLCN5 AOX1 ZNF724 CCRL2 CHGB PTX3 BCO1 MYL9 RUNDC3B ZNF443 CYSRT1 MCF2L NHSL2 RAB37 BLNK SP140 L1CAM BAIAP3 RTN4RL1 ACVR1C ADAMTSL3 MITF GBP1 ST6GALNAC3 EIF4E3 SLC16A7 VWA7 SAXO5 SERPINB7 GASK1B CD163L1 CYP2A6 MAN1C1 IL7R ITK SULT2B1 PTPRN SCUBE1 EBP C8orf48 KDR HMSD C2orf81 RNF125 CYTIP TYW1B BEND7 ST8SIA1 ELMOD1 GRIN2B MME PHYHIPL PBX1 PEG10 MMP16 FGF22 HOXB9 CLSTN2 NEGR1 ATP1A2 PCDHB15 PDE1C MISP PRDM6 VGLL3 BICDL1 GBP2 CORO6 ZNF607 BMPR1B NEFL DENND2A CRISPLD1 LHX6 GOLGA8R CEACAM1 COL5A1 SAA2 CYP27C1 PDGFRL LIN28B NOD2 SLC9A9 HHIP ZNF736 GXYLT2 CCL20 TCAF2 MTUS1 ZNF182 CYP2A7 GOLT1A IL11 NEO1 FMNL3 ESRP2 TPPP3 PROM2 ZNF440 CLCN1 FN1 PCDHGA1 LRATD2 BCL11A FLI1 MLXIPL EFNA1 FRMD4A AUTS2 CA8 DACT1 SALL2 S1PR1 EPHB1 PLXNA2 ASIC2 SYBU TEX15 SNCA ROR2 ADGRL2 LGALS9C BIRC7 TNFAIP6 PEAR1 LINGO1 KCNIP3 SELE SCARA5 CD74 SPEF1 AGR2 LGALS9B XAF1 FRMPD3 RADX SAMD5 BMPER SNCAIP CYP4F3 PCDHGA2 DOC2B CIMAP1C PTGFRN CXCL1 PCSK1N NKAIN4 VCAM1 CADM1 COL8A1 VCF2 TSLP ANGPT1 SLC2A13 EPHB3 GRB14 PTH1R MMP28 ZNF568 HCN4 ROBO1 INTS6L C8orf74 SLC5A11 CTSV GBX2 ANKRD37 RNF103-CHMP3 STXBP6 SDC2 CLEC2B BCL2A1 ABCA8 SFMBT2 CXCL8 NREP HLA-DPA1 NLRP1 SH3TC2 ZNF883 ABCA12 MEFV GBP5 ST8SIA4 ZNF845 SLC22A11 ZNF493 MMP3 SPTSSB EFHC2 MGAT3 HS3ST3B1 NUDT10 TMEM117 LIMS2 NUDT11 INHBB PCDHGB2 ADAMTS2 TRIM74 TAC4 ITGBL1 COBL CXXC4 IL6 SHROOM2 GPR68 EVA1A CA14 MECOM VAT1L GPR27 NRTN ZNF233 ESPNL TNF FBN2 PRSS12 DHRS9 PTGFR RBM20 FZD8 RAB9B GPNMB TNFSF14 SMC1A PRR16 NRG2 KALRN HAS1 CDKN1C OASL HTR7 NTN1 GPX3 FEV TENM4 PRRT1B GATM PARP8 TSR2 MCU ITPKB ELFN2 KLF15 PCDHB11 NFATC2 IL1A TRIML2 SHANK1 ADRA2C SLC7A2 FAM221A CP SGK2 TBX22 ZNF613 RTN4RL2 HOXD13 CDH18 SYK CPE PLD5 PLAG1 ZNF85 PLAAT1 PKIA BTLA COLEC12 USP27X ZNF790 TENT5A CARD16 GHDC CSF2 ICAM1 ENTREP1 DNAI1 PLEKHG1 FAM156A TTC16 CCL2 PRR15 CDX2 ZNF570 NPIPB8 CA2 TLR4 CHST2 CXCL3 CDR2L TNFRSF11B CDK3 SCN3A EVI2A CADPS2 JPH1 FAM131B PAIP2B MYO15B MAGED4 ADGRG5 PLEKHG4B ZNF382 ADCY1 NPBWR1 MMP1 ADD3 BEX2 CTHRC1 SOX17 C1QTNF2 SHISA3 CRB3 CDYL2 FA2H CDH23 MARK1 BHLHA15 ZC3H12A KANK1 PITX2 TLX2 SUV39H1 SERPINI1 PRAF2 ZNF713 C2orf15 PHOSPHO1 NR3C2 MAP3K7CL ANXA8 COL12A1 PCDHB14 LCP1 DRC1 HSD11B1 ZNF138 PKP2 APOBEC3H NPY1R REPS2 GAD1 APOH TSPAN2 TBC1D8B EFEMP1 ADAMTS3 MYEOV SH3GL3 PTN NACAD CDS1 RNF144B PAX2 COL24A1 FCGBP YPEL4 CYP4F12 CPQ WNT5A GSPT2 PCDHB2 GLUL PLCL1 GPR63 GALNT12 PCDHB5 PIPOX CXCL2 IQGAP2 COL22A1 HLF CXCR6 CAMK4 AKR1B15 SLFN11 EHF HAP1 ZNF350 TRPC4 CCR1 ODAD2 TCF21 SLC25A27 JUP LMO2 PDE11A ETV4 PIK3IP1 GAL3ST1 ARHGDIB PPIF ZSWIM5 CDA PIM2 IL24 SERPINB2 ZSCAN18 XK SNTB1 RGL1 RTL3 ZNF81 MMP11 HMCN1 LRRK2 UNC13A VCAN SYT13 RASD1 ZNF229 PCDHGA4 PDK4 SLC1A3 ZNF91 KCNK1 UNC5B CCBE1 COL1A2 CACNG4 DENND1C TMSB4Y ZNF385D MUC5AC ZNF680 PLTP PDGFRA BMP2 ADGRB1 EBF3 ASCL5 SLFN13 HLA-DMA SELL ZNF850 SATB1 ID4 IL1B TMEM98 BMP4 ZBTB7C ZNF608 PLCB1 C21orf91 KLHL13 SLITRK4 DPP4 GRIPAP1 PFKFB4 ADORA1 GPR3 GLUD2 ARHGAP28 ENTPD3 RAP1GAP IGFBP7 OR51B5 MEF2C KCNQ3 RP1 ZNF761 NPTX1 BEX4 ARMH4 CHSY3 CCDC80 RNF150 SLC16A9 PRKCQ DAAM2 PCDH18 LOC102724594 ARHGAP6 C3 MYCL TLR5 GATA2 NPL APEX2 ZNF488 ZNF14 SIPA1L1 AKR1B10 DCHS1 TNFAIP3 FYB1 FRRS1 TENM3 ANO5 ZHX2 GDNF CD72 MMP12 IGFL2
Column: mmc1.csv--symbol

Paper: PMC12212275
